Source: Rummagene, which extracts columns of genes from supplementary tables. Genes are given as human symbols even where the study used another organism, and not in the table's order.

Genes (28): TET2, ZRSR2, DDX41, U2AF1, IDH2, TP53, CSF3R, GATA2, KRAS, RUNX1, PTPN11, ETV6, CUX1, PPM1D, SF3B1, CALR, BCOR, ETNK1, CBL, ASXL1, SRSF2, PHF6, WT1, EZH2, MPL, NRAS, RAD21, STAG2
Column: 41375_2024_2234_MOESM1_ESM.pdf-0-Unnamed_0

Paper: PMC11073965
